Source: Rummagene, which extracts columns of genes from supplementary tables. Genes are given as human symbols even where the study used another organism, and not in the table's order.

Genes (6): CABLES1 CDH23 IGSF1 PRLR RXRG TH
Column: bnaa006.nxml--Gene_Symbol
Caption: (mainly from the last 5 years) with novel insights into tumorigenesis are summarized in **Table 5**  Varying functions of microRNAs in pituitary tumorigenesis with illustrative examples from publications from the last 5 yearsTargeted geneFSCN1PTTG1IPEZRALCAMPKCαAKT3PLAG1PTEN and TIMP2

Paper: PMC7441741
